Paper: PMC5838989
Gene lists read by software from the paper's tables and supplementary files (Rummagene). Names were converted to human gene symbols, whatever the organism studied; row order is not kept.

Column: 12974_2018_Article_1102.nxml--RNA
Caption: significantly and stronger with plasma and CNS viral loads and CD4+ T-lymphocyte count (Table **2**)  Neuroimmune markers correlate with CNS and plasma viral load and CD4 T-cell count in HIV infectionrISG15MX1IRF1CD38GZMBCD8ACD68CD163CD19PECAM1VWF
Genes (11): CD163, CD19, CD38, CD68, CD8A, GZMB, IRF1, ISG15, MX1, PECAM1, VWF
